Source: Rummagene, which extracts columns of genes from supplementary tables. Genes are given as human symbols even where the study used another organism, and not in the table's order.

Genes (51): ADAM21, ADGRV1, ANK3, ANKRD44, BDNF, BNC2, BTBD9, C8orf34, CALN1, CAMK2B, CAND1, COL4A1, CSMD1, CUBN, EFNA5, FAM107B, FMN2, FNDC3B, IL1RAP, IRX3, ITGA11, KALRN, KCTD17, KIF16B, LEPR, LGALS2, LMNTD2, MYCN, NFIB, NTM, NTRK2, NXPH1, ONECUT2, PCNP, PGCKA1, PIK3C2G, PLXNC1, PPP4R4, PRAC2, RHOBTB1, RYR2, SLC17A6, SLC24A2, SNX13, SORCS2, SOX5, TCEANC2, TENM3, THRA, USHBP1, ZNF778
Column: DataSheet1.xlsx-Supplementary_Table_11-Unnamed_4

Paper: PMC11456476
